Paper: PMC11936967
Source: Rummagene, which extracts columns of genes from supplementary tables. Genes are given as human symbols even where the study used another organism, and not in the table's order.

Column: DataSheet1.docx-0-TableS1_Top_100_high-weight_genes_of_malignant_cell_expression_programs
Genes (100): AREG, ARL14, ATF4, BIRC3, C2, C6orf132, CCL20, CD74, CEBPA, CEBPB, CHMP4B, CHPT1, CLDN4, COMMD7, CRLS1, CSRNP1, CXCL1, CXCL2, CXCL3, CYCS, DPM1, DSTN, DUSP5, EDN1, EIF1, EIF3E, EIF4A1, EIF6, EMP1, EPCAM, EPHA2, EREG, ERRFI1, FAM3B, FGGY, FKBP1A, FOSL1, GADD45A, GJB3, GPR15LG, HBEGF, HLA-DMA, HLA-DPA1, HLA-DPB1, HLA-DQB1, HLA-DRA, HLA-DRB1, IER3, IL2RG, IL32, KLF10, KLF6, LURAP1L, LY6G6F-LY6G6D, MAFF, MAP2K3, MAPRE1, MCL1, MRPL12, NAA10, NAA20, NCOA7, NDUFB8, NDUFC2, NFKBIA, NME1, OAZ1, ODC1, PARD6B, PFDN4, PHLDA2, PIM3, PLAU, PLAUR, PRDX5, PRELID3B, PSMA1, PSMA2, PSMA7, PTPN7, RAB5IF, RAC1, RTN4, SDC4, SFN, SLC25A33, SLC25A6, SMIM26, SNRPB, SNRPB2, SOD2, SOWAHC, TM4SF1, TMEM230, TMSB4X, TNFAIP3, TNFRSF12A, TRAF4, TRIB1, ZFP36

Column: DataSheet1.docx-0-TableS1_Top_100_high-weight_genes_of_malignant_cell_expression_programs_1
Genes (97): AHCY, ALDH1B1, ALDOA, AMACR, APCDD1, APEX1, ARF5, ATP5MC2, ATP6V0C, AXIN2, BTG2, CCL24, CDCA7, CDKN1B, CDX2, CIRBP, CLDN15, COA3, COL9A3, COMMD6, COX16, CRYL1, CYP2W1, DAZAP2, DBNDD2, DNAJB1, DPEP1, EEF1A1, EEF1B2, EEF2, EIF4B, EIF4EBP3, ERGIC3, FOS, GABARAP, GADD45B, GNG10, GPX2, GSTK1, HM13, HMGN4, IER2, IFITM1, IMPDH2, ITPR2, JUN, LETMD1, LGR5, MAGED2, MFAP2, MIF, MPP1, MRPS24, MUC3A, NACA, NGRN, NKD1, NME2, NOTUM, PCBP2, PCK1, PCMTD2, PFDN5, PHB2, POLD4, POLR1D, PPDPF, PPIA, PROX1, PRPF6, PRR15L, PSMA6, PTPRO, QTRT1, RBIS, RNF43, ROMO1, SAXO5, SESN1, SLC39A5, SOX4, TCEAL4, TLE2, TM9SF2, TMEM176A, TMEM176B, TMEM9, TSC22D1, TSPAN6, TUBA1A, VAV3, VPS36, WASHC1, WBP1, WDR83OS, ZFP36L1, ZKSCAN1

Column: DataSheet1.docx-0-TableS1_Top_100_high-weight_genes_of_malignant_cell_expression_programs_2
Genes (98): AGR2, ANG, ANXA10, ANXA2, APOD, ARLN, ASS1, B2M, C19orf33, CD55, CD68, CDH17, CEACAM1, CES2, CIB1, CLDN7, COX7A2, COX7C, CSTB, CTSE, CYSTM1, DPP4, DUOX2, ERO1A, FABP1, FXYD3, GBP3, GCNT3, GLRX, GPA33, HLA-A, HLA-B, HSD17B2, IFI27, IFI27L2, IFI35, IFI6, ISG20, ITM2B, KRT19, LGALS2, LGALS3, LGALS4, MALL, MGST3, MSLN, MUC1, MUC13, MX1, MYL12A, MYL12B, NQO1, OPTN, PDZK1IP1, PKIB, PLS1, PLSCR1, PPIC, PRSS3, PRSS8, PTPRH, PTTG1IP, QSOX1, RHOC, RHOF, S100A10, S100A11, S100A14, S100A16, S100A6, S100P, SDCBP2, SDR16C5, SERINC2, SLC16A3, SLC40A1, SLC44A4, SLC67A1, SLC6A8, SLPI, SMIM22, SMIM24, SMPDL3A, SPINT2, TIMP1, TM4SF20, TM4SF5, TMBIM1, TMEM45B, TMEM92, TMSB10, TSPAN1, TSPAN3, TSPAN8, VAMP8, VILL, XRCC4, ZG16B

Column: DataSheet1.docx-0-TableS1_Top_100_high-weight_genes_of_malignant_cell_expression_programs_3
Genes (95): ABHD14A, ACAA2, AGPAT2, ANXA1, AQP5, AREG, ARPC1A, ASAP1, ATP5F1A, ATP6V1G1, BAAT, BAG1, BBLN, BRI3, BRK1, BSPRY, BTF3, CAPS, CARD19, CD70, CHMP1B, CRIP2, CSNK2B, CXCL8, DSG2, EDN1, EIF3H, EIF3L, EIF4EBP1, ETV1, FHL2, FRMD4B, GADD45A, GALNT1, GLO1, GLRX5, GPX4, GUK1, HEBP2, HES4, HMGA1, HNRNPA1, HOMER2, HSD17B1, IER3IP1, INO80C, KRT7, LRATD2, MAL2, MARCKSL1, MRPL14, MZT2A, NAP1L1, NDUFB9, NPC2, NPDC1, NPM3, NR4A3, NXPH4, OCIAD2, PABPC1, PDCD6, PHPT1, PIERCE1, PIM1, PLAAT3, PLAC8, PPP1R14B, RAC1, RAC3, RACK1, RALBP1, RNF139, RSPO2, SEC11A, SLC43A3, SMAD2, SNX3, SRSF9, ST3GAL4, TACSTD2, TATDN1, TGFB1, TMED3, TMEM123, TMEM14B, TMEM14C, TMEM54, TPGS2, TRIB1, TRIOBP, UQCRH, YBX1, ZNF511, ZNF706

Column: DataSheet1.docx-0-TableS1_Top_100_high-weight_genes_of_malignant_cell_expression_programs_4
Genes (100): ANLN, ARHGAP11A, ASPM, AURKA, AURKB, BIRC5, BUB1, CCNA2, CCNB1, CCNB2, CDC20, CDCA3, CDCA5, CDCA8, CDK1, CDKN3, CENPA, CENPE, CENPF, CENPK, CENPM, CENPN, CENPU, CENPW, CEP55, CKAP2, CKS1B, DEPDC1, DHFR, DIAPH3, DLGAP5, DTYMK, ECT2, FOXM1, GINS2, GTSE1, H2AZ1, HMGB1, HMGB2, HMGN2, HMMR, HNRNPA2B1, KIF11, KIF20B, KIF23, KIF2C, KIF4A, KIFC1, KNSTRN, KPNA2, LMNB1, LSM4, MAD2L1, MCM7, MKI67, MYBL2, MZT1, NCAPG, NCAPH, NEK2, NUCKS1, NUF2, NUSAP1, OIP5, ORC6, PBK, PCLAF, PCNA, PIMREG, PLK1, PRC1, PTMA, PTTG1, RACGAP1, RAD51AP1, RAN, RANBP1, RPA3, RRM2, SGO1, SGO2, SKA2, SMC2, SMC4, SNRPD1, SPC25, STMN1, TACC3, TK1, TMPO, TOP2A, TPX2, TROAP, TUBA1B, TUBB, TYMS, UBE2C, UBE2S, UBE2T, ZWINT

Column: DataSheet1.docx-0-TableS1_Top_100_high-weight_genes_of_malignant_cell_expression_programs_5
Genes (94): A4GALT, ABHD12B, AFAP1L2, AGRN, AHNAK2, ALDH1A1, ANO1, APLP1, APLP2, ASPHD1, BMP4, BST2, C19orf33, CARNS1, CAVIN3, CCDC9B, CD82, CDA, CLIC3, COL1A1, COL1A2, COL3A1, COL6A1, COX6B2, CRABP2, CRIP1, CTSB, CTSD, CYP4F3, DCBLD2, DEFB1, ECM1, ENO2, EPS8L1, FAM3C, GABRP, IGFBP3, IGFBP6, ITGA3, ITGB1, ITGB4, ITGB5, KLK11, KLK6, KLK7, KLK8, KRT16, KRT19, KRT6B, KRT80, LAT, LEMD1, LRRTM1, MIA, MMP7, MSLN, MUC16, NDUFB1, NICOL1, NOTCH3, NRP2, ONECUT3, OST4, PADI1, PLXNB2, PROM2, PSCA, RUNX3, S100A11, S100A13, S100A4, SACK1A, SDC1, SEMA3B, SFTA2, SLC26A9, SLC2A1, SLC2A3, SLC4A11, SPARC, SPON1, SPON2, TIMP2, TM4SF4, TNNI3, TNNT1, TRIB2, TRIM29, TRIM54, TYMP, UNC13D, UNC93B1, WNT10A, ZBED2

Column: DataSheet1.docx-0-TableS1_Top_100_high-weight_genes_of_malignant_cell_expression_programs_6
Genes (96): ACTR2, AFDN, ATRX, BOD1L1, BPTF, CANX, CD2AP, CD81, CDH1, CDV3, CLTC, CSNK1A1, DSP, DST, ERAP2, ERCC1, ERCC4, G3BP1, GFPT1, GNAS, GOLGB1, GOLIM4, GSPT1, HLA-C, HNRNPAB, HSP90AA1, HSP90AB1, HSP90B1, HSPA13, HSPA1A, HSPA1B, HSPA4, HSPA5, HSPA6, HSPA8, HSPA9, HSPB1, HSPBP1, HSPD1, HSPE1, HSPH1, IFT25, IGF2BP1, LAMP1, LRPPRC, LRRC75A, MARCKS, MED13, MTCH1, MTCH2, MTDH, MTF2, MTG2, MTHFD1, MTHFD1L, MTHFD2, MTIF2, MTIF3, MTMR12, MTMR14, MTMR2, MTMR6, MTO1, MTPAP, MTPN, MTR, MTREX, MTUS1, MTX2, MTX3, NPTX2, NSA2, NUCLEOLIN, PAK2, PCCA, PIK3R1, PMEPA1, PRKDC, PRPF40A, PTBP3, RAB11FIP1, ROCK2, SET, SPTBN1, TAF10, TAOK1, TGOLN2, TMEM238, TMPRSS11E, TTC3, VMP1, VPS35, XRCC5, YWHAB, ZBTB20, ZBTB38

Column: DataSheet1.docx-0-TableS1_Top_100_high-weight_genes_of_malignant_cell_expression_programs_7
Genes (96): AGR2, AGR3, ALDH1A2, ALDH1L1, AQP3, ASPH, ASRGL1, ATP1B1, ATP2A3, B3GNT6, B3GNT7, BCAS1, BPIFA2, C12orf57, C16orf54, C4BPB, CALR, CAPN8, CAPN9, CBFA2T3, CD55, CLCA1, CMIP, COL16A1, CPE, CPS1, CREB3L1, CRELD2, DNAJC10, DUSP4, EDEM3, ELAPOR1, ENTPD8, F3, FABP2, FAM177B, FCGBP, FGL1, FMOD, FOXA3, FOXC2, FRZB, GALNT3, GLUL, GSN, HEPACAM2, HOXB2, HPN, ITLN1, KLK1, KLK12, LGALS4, LMNA, LRRC26, MATN2, MIA3, MLPH, MUC2, MUC5B, MYADM, NUCB2, PDIA4, PMP22, QSOX1, RAB26, RAB27B, RAP1GAP, RBP4, REG4, REP15, S100A6, SCNN1A, SEC24D, SELENOM, SERPINA1, SERPINB5, SH3BGRL3, SLC18A1, SLC4A4, SMIM14, SPDEF, SPINK4, ST6GALNAC1, TACSTD2, TCIM, TFF1, TFF3, TMEM263, TNFRSF11B, TOX, TPSG1, TSPAN13, UAP1, VSIG1, WNT4, XBP1
